Paper: PMC9053812
Source: Rummagene, which extracts columns of genes from supplementary tables. Genes are given as human symbols even where the study used another organism, and not in the table's order.

Column: pone.0267751.s001.xls-SIDS3-full-reference_hg19
Caption: (XLS)  Click here for additional data file
Genes (161): CTDP1 COL5A2 HEXA MYH6 RAI1 JAG1 CHRNB1 APC COL11A2 CHAT LDB3 FGFR3 AIRE MEN1 SCN9A DES RHO BTK NPC1 ATL1 SALL4 RSPH4A DNAI1 MYBPC3 HCN4 DSP CNGB1 EYA1 PTCH1 CFTR SMAD3 PLEC ATXN2 DNAH9 AIPL1 VCL SLC25A13 OCA2 PEX10 STARD3 PRPH2 MYL2 KCNH2 MMAB CCDC40 LMNA NME8 FBXO7 DYSF TPM1 CACNB2 DNAI2 LAMP2 DNAH11 GNPTAB RPGRIP1 PKD2 GJB2 PRPF31 DNAH5 TNNT1 ELP1 AKAP9 WRN PAH CDH23 CASQ2 DOK7 KRT14 MSH2 ACTN2 RET FANCA ABCC9 COL4A5 TCOF1 FBN1 ROR2 NSD1 DBT MFN2 JUP WT1 MMUT MERTK TNXB SERPINA1 USH1C FMO3 SH3BP2 RYR1 PSEN2 ATM RAG1 GUCY2D SNRNP200 CEP290 ATP7A COL4A1 BCKDHA ATP7B NKX2-5 GBE1 BMPR1A CRB1 MYO7A USH2A TMEM43 BEST1 GAA SIX5 COL2A1 LRRK2 ACADVL CLCN1 CALR3 CAV3 SPG7 PLOD1 COL1A2 IMPDH1 SCN5A ABCA4 PCDH15 COL1A1 SGCD RPS24 MC1R KLHL7 NF1 CTNS RYR2 COL11A1 TULP1 DHCR7 TOPORS MYH7 ALPL ITGB4 MMACHC MYLK POLG FXN DKC1 HR MYH11 KRAS BAG3 ADA DMD CHD7 LAMB3 CERKL ANK2 COL3A1 FRG1 EYS PKHD1 MAPT COL7A1 ATXN1
